Paper: PMC6528212
Gene lists read by software from the paper's tables and supplementary files (Rummagene). Names were converted to human gene symbols, whatever the organism studied; row order is not kept.

Column: 12967_2019_1915_MOESM2_ESM.xlsx-Pvalue_intersection_protein_NFA-P_values_of_41_tumour_related_proteins_in_differential_and_PFS_analyses
Caption: to screen the most likely candidate factors for tumour regrowth (shown in Additional file **2**)  Additional file 2: Table S2. P values of 41 tumour related proteins in differential and Kaplan–Meier analyses
Genes (30): BTG2, CCND1, CCND3, CDH1, CDK2, CDK4, DRD2, E2F3, E2F4, EGFR, ESR1, HMGA1, LGALS3BP, MDM2, MMP9, NR2C2, PAM16, RB1, SCG2, SFRP4, SLC20A1, SMAD3, SMAD4, SOD1, SSTR1, SSTR2, TBX19, VCAM1, VTN, WIF1
